Paper: PMC6147211
Source: Rummagene, which extracts columns of genes from supplementary tables. Genes are given as human symbols even where the study used another organism, and not in the table's order.

Column: copd-13-2883.nxml--Receptor
Caption: significantly increased five- to sixfold and seven- to tenfold, respectively, compared to untreated cells (**Tables 2**)  Effects of 1 hour’s pretreatment with fluticasone propionate or budesonide on scavenger-receptor expressionPercentage of cells expressing receptorsCD36CD206CD163TLR2TLR4MARCOMedian fluorescence intensity
Genes (6): TLR4 CD36 CD163 TLR2 MRC1 MARCO
